Paper: PMC7555892
Gene lists read by software from the paper's tables and supplementary files (Rummagene). Names were converted to human gene symbols, whatever the organism studied; row order is not kept.

Column: 41598_2020_Article_73028.nxml--Target_gene
Caption: Of 61 candidate genes, **2**  Targeted genes and candidate drugs with high priority for development of pediatric indicationU.SNRASABL1JAK2KITALKBRAF
Genes (6): ABL1 ALK BRAF JAK2 KIT NRAS

Column: 41598_2020_73028_MOESM1_ESM.docx-0-Targeted_genes
Caption: genes overlapped, therefore the level of evidence was examined for 61 genes (supplemental Table **S1**)  Supplementary information
Genes (61): ABL1 AKT1 ALK AMER1 APC ARID1A ATM ATRX BRAF BTG1 CBL CCND2 CCND3 CDK4 CDK6 CDKN1B CDKN2A CDKN2B CRLF2 CSF3R CTNNB1 EPOR FBXW7 FGFR1 FLT3 IDH1 IL7R JAK1 JAK2 JAK3 KDM6A KIT KMT2C KMT2D KRAS NF1 NF2 NOTCH1 NPM1 NRAS PCBP1 PDGFRA PDGFRB PIK3CA PIK3CD PIK3R1 PTEN PTPN11 PTPN2 RB1 RIT1 SETD2 SF3B1 SH2B3 STAT5B TERT TP53 TSC1 TSC2 WT1 XPO1
